Paper: PMC7602152
Gene lists read by software from the paper's tables and supplementary files (Rummagene). Names were converted to human gene symbols, whatever the organism studied; row order is not kept.

Column: nutrients-12-03129.nxml--Added_Sugar
Caption: associated with increased T2D incidence (p-values of 6.9 × 10−8 to 2.8 × 10−46) (**Table 4**)  Associations with T2D incidence for proteins internally replicated to associate with added sugar intake and SSB intakeHR (95% CI)HE4FRalphaTNFRSF4CDH3ICOSLGCXCL13MIACD40LRETNSSBsIL1raHGFIL12PRSS8tPAFURCHI3L1
Genes (13): HGF, MIA, WFDC2, CXCL13, RETN, TNFRSF4, FURIN, CD40LG, ICOSLG, FOLR1, CHI3L1, PRSS8, CDH3
